Paper: PMC7786193
Source: Rummagene, which extracts columns of genes from supplementary tables. Genes are given as human symbols even where the study used another organism, and not in the table's order.

Column: fcell-08-615856.nxml--Protein
Caption: we will review the physiological function of MCSs in the development of metabolic diseases (**Table 2**)  Physiological function of MAMs in metabolic diseasesCyclophilin D (CypD)MFN2PDK4FATE1CISD2FUNDC1IP3R-GRP75-VDAC1 complex, PACS2PEMTPCYTlaIGF1
Genes (7): CISD2, FATE1, FUNDC1, IGF1, MFN2, PDK4, PEMT
